Source: Rummagene, which extracts columns of genes from supplementary tables. Genes are given as human symbols even where the study used another organism, and not in the table's order.

Genes (13): ID3 GPX4 CXCL10 ID2 CCL2 MMP2 CXCL16 ACTB ID1 PRDX5 IL6 BMPR1A TXN
Column: elife-104774-supp1.docx-0-Name

Genes (8): ID1 ID2 HBB GPX4 HPRT1 TXN SOD3 PRDX5
Column: elife-104774-supp2.docx-0-Name

Paper: PMC12393883
